Gene lists read by software from the paper's tables and supplementary files (Rummagene). Names were converted to human gene symbols, whatever the organism studied; row order is not kept.

Genes (10): BCL3 CALCOCO2 CD22 DLG3 ERBB3 MAGI1 POU1F1 SMURF2 SSTR2 TANK
Column: pone.0094360.s001.xlsx-Table_S1-Potential_inflammatory_gene
Caption: from 0.6 to 0.84, little change in enrichment ratio was observed (see details in **Figure S1 in File S1**)  Including the following: (1) Enrichment ratios under different thresholds in the second step (Figure S1); (2) literature evaluation for 10 predicted inflammatory genes (Table S1); (3) literature evaluation for 32 predicted regulators of inflammation (Table S2); (4) wikipathway enrichment analysis of molecular signatures via TSNBA (Table S3); (5) TF binding sites analysis of 32 predicted regulators of inflammation (Table S4); (6) transcription factor-inflammatory gene relationships from TFactS for 5 transcription factors, namely DLX5, MSX1, NR5A1, PRRX1, and RXRA (Table S5); (7) protein-protein interactions collected from STRING database for 9 transcription factors that are confirmed by literature to be inflammatory regulators (Table S6); (8) investigation for diffusion parameter α of network propagation (Table S7); (9) methods comparison for the first step of TSNBA (Table S8); (10) methods comparison for TSNBA (Table S9); (11) union sets of signatures from different methods.(XLSX)  Click here for additional data file

Genes (32): ATF3 BCL6 CEBPB DLX5 EGR1 ESR2 FOS GTF2I HES1 HEY1 JUNB JUND MSX1 NFE2 NFKB1 NFKB2 NR2C2 NR5A1 PITX1 POU2F1 PRRX1 RARA RELA RXRA SMAD2 SMAD7 SRF STAT5A TP53 TP73 VDR VTN
Column: pone.0094360.s001.xlsx-Table_S2-Potential_Key_Regulator

Genes (5): DLX5 MSX1 NR5A1 PRRX1 RXRA
Column: pone.0094360.s001.xlsx-Table_S5-TF_OFFICIAL_TF_CODING_GENE_NAME

Genes (18): ABCC2 ADRB1 APOC3 BGLAP CKM CRYAB CYP19A1 ETS1 HSD3B2 INHA NES NR0B2 PLAT PRLR SCARB1 SPP1 SREBF1 STAR
Column: pone.0094360.s001.xlsx-Table_S5-Inflammatory_target_gene_OFFICIAL_GENE_NAME

Genes (49): ALPG ALPL ALPP ARNT BMP4 BMP7 COL10A1 GATA1 GTF2I HDAC2 HEY1 ITCH JAK2 MAF MAFF MAFG MAFK MAGED1 MEF2C MSX1 NCOA1 NCOA3 NCOR1 NCOR2 NEDD4 NEDD4L NEUROD1 NFE2 NR0B1 NR0B2 NR5A1 NRIP1 PEX14 PITX1 PML POU1F1 PRKCA PRKG1 PRRX1 PSIP1 RBPJ RUNX2 RXRA SMAD4 SP7 SRC TGFBI TP53 USF1
Column: pone.0094360.s001.xlsx-Table_S6-node1

Genes (51): BMP4 BTK CREBBP DDX10 DLL4 DLX5 EGR1 ESR1 ESR2 FGF4 FOXL2 GATA4 GATA6 GDF15 GTF2I HAND2 HBE1 HDAC3 HEY1 HOXB13 KDR LMX1A MAFF MAFG MAML1 MSX1 MYOD1 NFE2 NOTCH1 NR0B2 NR2C1 NR4A1 NR5A1 NRIP1 NUP98 PAX9 PECR PITX1 POMC PRRX1 RARA RASAL1 SMAD2 SP1 SRF TBP TNC TP53 TRERF1 WWP1 YY1
Column: pone.0094360.s001.xlsx-Table_S6-node2

Genes (242): ABCB11 ADAM15 ADCYAP1R1 ADRB1 AKAP5 ALOX12 ANGPTL3 APOF ATF3 ATP1A3 AXIN1 BAIAP3 BARD1 BCL2A1 BDKRB2 BHLHE41 BIRC3 BMP4 BTBD2 BTC CA2 CA8 CABP2 CCL2 CCL20 CCL8 CD70 CFAP68 CHAF1B CLDN1 CLEC2D CLIC3 CLPB COMP CORO1A CP CRABP1 CREB5 CSF1 CSF2 CSF3 CSN3 CST5 CTLA4 CTNNA2 CX3CL1 CXCL1 CXCL2 CXCL5 CXCL8 CYTIP DAZL DIAPH3 DKK2 DLX5 DNAI1 DNAJB2 DOK2 DPPA4 DRD4 DZANK1 EBI3 EGR1 EGR2 EHD3 ELOA2 EMX2 EN1 EPHA4 EPHA7 ERO1B EXOC5 F2RL2 F3 FAM13C FANCE FANCF FBXO4 FCGR2A FCGR2B FES FGG FHL5 FNDC11 FOS FOSB FZD2 GNG13 GNRH1 GRIN2A GRIN2D GSC2 GSR GTPBP10 GUCA1B GUCY1A2 H2AC8 HCK HPR ICAM1 ICAM4 ICAM5 IFIT3 IFNA2 IFNA8 IL18 IL18R1 IL1A IL32 IL5 IL6 IL7 INSM1 IPCEF1 IRF1 IRS4 JCHAIN JUNB KCNV1 KL KLRB1 KLRC3 KLRC4 KNL1 KRT20 LCN2 LIF LPA LRP1B LTB LTBP3 LYZ MAD1L1 MAGEA11 MAP3K1 MAP3K8 MAP4K2 MATN3 MBL2 MC3R MS4A3 MSC MSTN MYF5 MYL9 MYLIP MYO3A MYOT NEUROD1 NEUROG2 NFKBIA NHERF2 NLRP3 NMRK2 NOL4 NOS3 NRG2 NTS NVL NXF2 OCM2 OLFM4 OMP ONECUT1 PAK1 PCDHA6 PCP4 PDE5A PDK4 PDZD2 PITX2 PLAU PLP1 PMCH PMEPA1 PNOC POU1F1 PPFIA2 PPM1E PRAF2 PSD PTGS2 PTPRZ1 QTRT1 RAB11FIP1 RAB25 RAPSN RASGRP1 RASL12 RASSF9 RAVER2 RCAN3 RDH5 RND1 RNF128 RNF220 RNF32 ROPN1B RPE65 RRAD SCG3 SCIN SELE SEMG2 SERPINB2 SERPINB4 SERPIND1 SERPING1 SH3GL2 SH3GLB2 SI SLC1A3 SLC22A2 SLC22A3 SOD2 SOX30 SULT1E1 TAF13 TCAP TENT5A TLR7 TMSB4Y TNFAIP3 TNFAIP6 TNFRSF11A TNFRSF11B TNFRSF9 TPH1 TRAF1 TRHDE TRIM9 TUBB1 TWIST1 USH2A USP49 VCAM1 VEZT ZBTB6 ZC3H12A ZFP36 ZNF652 ZNF675
Column: pone.0094360.s001.xlsx-TableS10-Fold_Change_based_approach

Genes (245): ABCE1 ACKR1 ADIPOR2 AKAP3 APOBEC3G ARFGEF2 ARG2 ARL6IP5 ASCL1 ASIC1 BAMBI BAX BCHE BCL9 BET1L BEX1 BFSP2 BMPR2 C8A CA6 CACNA1E CAPG CASK CBL CCR3 CD200 CD40 CD79A CD8B CDC42BPA CDCA8 CDH13 CDKN3 CEACAM6 CGA CHGA CHUK CLDN7 CLEC2D CLGN CLPS CNGB1 CNPY2 COG4 COG5 CRK CRYAB CRYBB2 CSF3R CTRC CTSS CX3CR1 CYP11B1 DAZAP1 DIO2 DLAT DLG1 DLG4 DLGAP2 DMBT1 DRP2 DSC1 DSC2 ELAVL3 EMILIN1 EP300 F10 F7 FAABTP FANCG FBXO38 FCGRT FIBP FOXA2 FZD6 GCKR GDNF GHRHR GIP GMFG GMPPA GNRHR GRB2 GRIN1 GSR GSS GTPBP3 GUCA2A GUCY2C GUCY2D GUCY2F GUSB H3C6 HAX1 HCN2 HCRT HDAC1 HERC4 HSP90AA1 HTR1D ICOS IFIT1 IFIT2 IFIT3 IFNAR1 IKBKB IL12RB1 IL13 IL17RA IL19 IL1R2 IL1RAP IL20RA IL24 IL25 IL2RG IL6ST ITPR2 ITPR3 IVL JUN KCNB2 KCNH1 KCNJ2 KCNQ3 KIRREL1 KLRB1 KRT9 LCK LHB LHCGR LIPF LOX LRP6 LTA LY86 MAP3K14 MAPK1 MATN1 MATN3 MATN4 MCFD2 MED17 MED4 MEP1A MFAP4 MFNG MICA MICB MLN MLX MMP9 MRPL12 MTAP MTNR1A MUC16 MUSK MYD88 MYL12B NASP NCOA1 NFKB1 NFKB2 NMB NOS1AP NPR2 NPTXR NRDC NTN3 OBP2A OCM2 OPRL1 OPRM1 OPRPN P2RX2 PCSK6 PDHB PIK3R1 PITX1 PKP2 PLG PLOD3 PNLIP PNLIPRP2 POU2AF1 PPFIA1 PPFIA3 PROP1 PRX PTPN11 PTPRD RAD51D RBP4 RELA RELN RIPK1 RXRA SCAP SCG3 SCNN1A SCNN1B SCP2 SEMG1 SERPINA7 SF3A2 SGCD SH3GL3 SHC1 SLC16A2 SLC3A2 SPINT2 SRY SSPN STAT5B STX1A SYN2 TAF2 TAF5 TCF3 TGM3 TMPRSS15 TNF TNFRSF4 TNFRSF9 TNFSF9 TNNI3 TRAF1 TRAF2 TRDN TRPC1 TRPV2 TSPO TTK TTN TYROBP UBE2H ULBP1 UQCRC2 USE1 USP13 VPREB1 WIZ WNT1 YKT6 ZP2
Column: pone.0094360.s001.xlsx-TableS10-Interconnectivity

Genes (233): ADCYAP1R1 ADD2 ALOX12 ALPL APOF ARHGAP35 ATF3 ATF7 BATF BBLN BCL2A1 BDKRB2 BEX1 BHLHE41 BIRC3 BOK BTC CA2 CA6 CA8 CABP2 CCL17 CCL2 CCL20 CCL22 CCL24 CCL4 CCL8 CCR3 CCR6 CEBPG CHRNB1 CLEC2D CORO1A CREB5 CSF1 CSF2 CSF2RA CSF3 CSF3R CTLA4 CTNNA2 CX3CL1 CX3CR1 CXCL1 CXCL2 CXCL5 CXCL8 DAZAP1 DAZL DKK2 DLX5 DNAJB2 DNAL4 DOK2 DPPA4 DSCAM DZANK1 EBI3 EEF1D EGR2 ELANE ELK4 ELOA2 EMP3 EMX2 EN1 F10 F2RL3 F3 F7 FAM13C FCGR2A FCGRT FHL5 FOS FOSB FOXL2 FZD2 G3BP2 GATA4 GLG1 GNG13 GNRH1 GNRHR GRIN2A GRIN2D GSC2 GSR GTPBP10 GUCA1B GUCY2F HNF1A HRC ICAM1 ICAM4 ICAM5 IFIT2 IFIT3 IFNA8 IL12A IL13 IL18 IL18R1 IL1A IL27RA IL32 IL3RA IL5 IL6 INSM1 IPCEF1 IRF1 IRS4 JCHAIN JUNB JUND KCNB2 KCNV1 KITLG KL KLHL41 KLRB1 KLRC4 KNL1 KRT20 LIF LIPF LPA LRP1B LTB LTBP3 LYZ MAF MAP3K1 MAP3K8 MATN1 MATN3 MATN4 MITF MSC MYF5 MYL9 MYO3A MYOT NELFB NEUROG2 NFATC3 NFKBIA NHERF2 NISCH NLRP3 NMRK2 NOL4 NR1H4 NRG2 NTS NTSR2 OCM2 OLFM4 OMP OPTN P2RX7 PAK1 PAK1IP1 PANX1 PCDHA6 PDE5A PDK4 PDZD2 PITX2 PLAU POU1F1 PPP4C PRAF2 PRG2 PROP1 PSMC5 PTGS2 PTPRZ1 QTRT1 RAB11FIP1 RAB25 RAPSN RASGRP1 RASL12 RDH5 RND1 RNF220 RNF32 ROPN1B RPE65 RPS6KA4 RRAD SCHIP1 SELE SEMG2 SERPINB2 SERPINB4 SERPING1 SH3GL2 SH3GLB2 SLC17A7 SLC1A3 SLC25A5 SMARCD1 SOD2 SOHLH2 SUMO3 TBX4 TENT5A TIMM50 TLR7 TNFAIP3 TNFAIP6 TNFRSF11B TNFRSF4 TNFRSF9 TNFSF14 TPH1 TRAF1 TRO TSC22D3 ULBP1 USF2 USH2A USP49 VCAM1 VCAN XBP1 ZBTB6 ZC3H12A ZFP36
Column: pone.0094360.s001.xlsx-TableS10-Neighborhood_Scoring

Genes (263): ACACA ADAM15 ADAM2 ADRB1 AKAP5 ALOX12 ALX1 ALX4 ANG AP4M1 APOA1 APOF ARF6 ARG1 ARRB1 ASAP3 ATF3 AVP BCL2A1 BCL2L11 BET1L BFSP1 BHLHE40 BHLHE41 BIK BIRC3 BMP2 BMPR1B BSCL2 C5AR1 C5AR2 CACNA1C CAMK2A CCK CCL2 CCL24 CCL4 CCL8 CCR3 CD180 CD3D CD79B CD8A CDC37 CDK5 CHGA CHM CITED2 CLDN1 CLDN3 CLEC2D CLPS CMA1 CNKSR2 COG7 COLQ CP CRP CRYAA CRYGC CSF1 CSF2 CSF3 CTNNB1 CTSG CX3CL1 CXCL13 CXCL8 DAZL DLG2 EFNA1 EFNA3 EHMT2 ELANE ELAVL2 ELOA2 ENPEP EPCAM EPHA4 EPHA7 ERC2 EXOC5 F10 F2RL2 F2RL3 F3 FBLN5 FCGR1A FCGR2A FGFR3 FGG FGR FKBP10 FKBP5 FOS FOSB FRS2 FZD2 GABRB1 GABRB3 GFAP GIPR GMPPB GNAI2 GNRH1 GPR50 GRIN2A GSTZ1 GUCA2A GUCA2B GUCY1A2 HCK HCN4 HCRTR1 HESX1 HIVEP3 HOOK1 ICAM1 ICAM5 ICOSLG ID1 IFIT2 IFIT3 IL17A IL18 IL18R1 IL1B IL20RA IL24 IL32 IL6 IL6R IRF1 ITGAL ITIH3 ITM2C JUNB KCNF1 KCNJ12 KCNJ4 KCNV1 KCNV2 KIF1A KITLG KLF6 KLF7 KLHL41 KLRC4 KLRK1 LCP1 LHB LIN7A LIPF LPA MAFK MAGEA11 MAGEA12 MATN3 MEP1B MTNR1A MTNR1B MYF5 NCAPH NEO1 NFE2 NFKB1 NFKBIA NMBR NOD2 NOL12 NOL4 NPTX2 NR2C2 NR4A1 NTRK1 NTS OCM2 OR1G1 PDHA2 PDZK1 PF4 PITX1 PITX2 PLA2G2A PLAU PLXNB3 PMAIP1 PNLIP PNOC POGZ POU1F1 POU2AF1 PPARG PPARGC1A PPBP PPFIA2 PRKAA2 PRKCD PRTN3 PTPRS PYGO1 PYY RAB3D RAG1 RAG2 RIBC2 RIMS1 RIPK2 RIT2 RND1 ROR2 RPE65 RPS6KA1 RYR1 SCEL SELE SELL SERPINA3 SERPINB2 SERPING1 SFTPD SGCG SH3GL2 SLC22A2 SLC2A4 SLC9A5 SOD2 SOHLH2 SP1 SPINK1 STAT5A TAC1 TACR2 TAF13 TAF15 TFAP2C TMEM51 TNF TNFAIP3 TNFRSF11A TNFRSF11B TNFRSF4 TNFRSF9 TNFSF10 TNIP1 TOP3B TRAF1 TRAF2 TRAIP TRDN TREM2 TRIB1 TRPC4 TRPC5 TUBB1 TXNIP TYROBP USP20 VCAM1 VTN YKT6 ZAP70 ZPBP
Column: pone.0094360.s001.xlsx-TableS10-Network_Propagation

Genes (192): AATF ACTN2 ADAM15 AFDN ALOX12 AP2M1 ATF3 ATP1B1 BAD BAG6 BCL2A1 BCL3 BCL6 BDKRB2 BIRC3 BMP2 BTBD2 CALCOCO2 CAPNS1 CASP1 CASP3 CCDC85B CCL5 CCL7 CCL8 CCR2 CD22 CD28 CD40 CD47 CD53 CD82 CDC34 CDC37 CDK4 CDK5 CDKN1A CDKN2A CEBPD CFH CHGB COL3A1 CPNE1 CSF1 CSF2 CSF2RB CSK CSNK2A1 CSNK2A2 CSNK2B CTNNB1 CTSB CTSS CXCL8 CYLD CYTH2 DAXX DLG3 DSP EBI3 EFNA1 EGFR ELANE EP300 ERBB3 ERBB4 ESR1 ETS2 F13A1 FASLG FHL3 FN1 FOS FSHR GABARAP GABARAPL2 GNAS GNB1 GRB7 GRK5 GRN GSN HAND1 HLA-A HLA-B HLA-C HLA-G HNF4A HSPA1A HSPA5 HSPG2 HTRA2 ICAM1 IFNGR1 IKBKE IL15RA IL1B IL3RA IL4R IL7R INS IRF4 IRF7 ITGAM ITGB3 JUN JUNB JUP KDR KLK2 LDLR MAGI1 MAP2K1 MAP3K8 MAPK3 MMP1 MYOC NCAM1 NELFCD NFKB2 NFKBIA NHERF1 NR5A1 NTRK1 OPRM1 PDPK1 PIAS1 PLAU PLD1 PLG PML POU1F1 POU3F3 PPP1R15A PPP4C PRKCA PRKCZ PRTN3 PTK2 PTPN6 RABAC1 RELB RET RIPK2 RND1 RPS6KA2 S100A4 SAT1 SDCBP SELE SH3BP2 SH3GL3 SHC1 SKIL SMURF2 SNTB2 SOCS1 SPN SQSTM1 SRC SREK1 SSTR2 STAT5A STAT6 STX1A TAB2 TANK TF TGFBR2 TIAM1 TLE5 TNFAIP3 TNFRSF11B TNFRSF14 TNFRSF9 TNFSF9 TNIP2 TOM1L1 TRA TRAF1 TRAF3 TRIP6 TRPC3 TSC2 TSC22D4 TYK2 VCAM1 VDAC1 VEGFA WT1 XPO1 YBX1
Column: pone.0094360.s001.xlsx-TableS10-TSNBA

Paper: PMC3991618
